Gene lists read by software from the paper's tables and supplementary files (Rummagene). Names were converted to human gene symbols, whatever the organism studied; row order is not kept.

Genes (20): ADD3, BDH2, COQ5, EGFL7, GPC4, HTRA1, JAKMIP3, LFNG, MBP, METRNL, MMP19, MST1, MZB1, OAF, PLAT, SUMO3, SWAP70, THBS2, TIMP3, TRA2A
Column: CTM2-12-e862-s001.docx-1-Gene
Caption: node from Pt2 (GD1, R87W/R296Q) and mesenteric lymph node from Pt3 (GD3, L483P/L483P) (Table **S1**)  Supporting Information  Click here for additional data file

Paper: PMC9121313
